Source: Rummagene, which extracts columns of genes from supplementary tables. Genes are given as human symbols even where the study used another organism, and not in the table's order.

Genes (152): ABCA12, ACAP1, ADCY7, ADGRB3, ADGRL2, AFF2, AKT1, ANAPC1, ANAPC13, ARHGAP35, ATM, ATP6V1E1, BARD1, BCL11B, BEND5, BLTP3A, CALCRL, CCND1, CCNJL, CDC7, CDH12, CEMIP, CEP63, CFAP69, CNST, CPQ, CPT1A, CRACR2A, CREB5, CROCC, CRY2, CSPG4, CSTPP1, CTF1, CTNND2, DMD, DPYD, EFNA2, EFNA5, ELAVL4, ELFN1, ENOX1, EPC1, ETS1, ETV1, EXOC4, EYA4, FAM107B, FAM180A, FBXL17, FBXW4, FGGY, FHDC1, GAB2, GALNT18, GAS2, GLI2, GRSF1, GSE1, IFFO2, IGFBP2, IL18, ITGB8, ITPR3, JADE3, JUN, KLC2, LAMA4, LHPP, LRP11, MAML2, MAP3K3, MBNL3, MPDZ, MRTFA, NEGR1, NELFB, NHLRC2, NLRC3, NOM1, NTNG1, OPCML, OPN3, P2RY1, PALS1, PCDH15, PCSK2, PDCD4, PDLIM4, PEX16, PHACTR1, PHF21A, PIAS2, PIK3R1, PLGRKT, PLXNA4, PLXND1, PMS2, POLA1, PPCDC, PPP1R9A, PPP6R3, PRMT3, PRTFDC1, PTPN14, PTPRC, QRICH1, R3HDM1, RASGRP1, RASSF9, RBFOX1, RBFOX3, RBM12, RNF152, RNF26, SCARA5, SCN3A, SCYL1, SGK1, SHANK2, SHCBP1L, SHISA9, SLC25A25, SLC27A2, SLC49A3, SLC67A1, SLC6A12, SMS, SNTG1, SNX24, SNX30, SOX5, SSTR3, STK3, SYNE1, TACR1, TAF2, TAMM41, TBCD, TMEM86A, TRABD, TRIM24, UBE2E2, VARS2, VCL, VTI1B, ZC3H6, ZDHHC14, ZFAT, ZFHX3, ZFTA, ZNF423
Column: EMS174270-supplement-Table_S5.xlsx-Table_S5C-Unnamed_25
Caption: rearranged through dozens of inversions interspersed with short deletions and interchromosomal translocations (Figure 5A, **Tables S5**)

Genes (48): ANKAR, ARB2A, ASAP1, ASAP3, ATAD2, BNC2, BRD4, CABP7, CDH13, CEP85, CMSS1, COL15A1, CSMD3, DST, EFNA5, FAM81B, FAM91A1, KHDRBS3, KIAA1328, LAMB4, LSAMP, LTBP1, MACROD1, MEF2C, MFSD1, MGST2, MLLT3, MTSS1, NAV2, NKAIN1, NUDT1, NUMB, PAK5, PITPNM3, QKI, RABEP1, RSRC1, SCRIB, SKIC3, SNTB1, SNX25, SPOCD1, TBC1D31, TMEM232, UBN1, UNC13A, USP13, ZHX1
Column: EMS174270-supplement-Table_S5.xlsx-Table_S5D-Unnamed_7
Caption: rearranged through dozens of inversions interspersed with short deletions and interchromosomal translocations (Figure 5A, **Tables S5**)

Genes (38): ANKAR, ARB2A, ASAP3, ATAD2, BNC2, BRD4, CABP7, CDH13, CEP85, CMSS1, COL15A1, CSMD3, EFNA5, FAM91A1, LAMB4, LSAMP, LTBP1, MACROD1, MEF2C, MFSD1, MGST2, MLLT3, NUDT1, NUMB, PAK5, PITPNM3, QKI, RBFOX1, RSRC1, SCRIB, SEC14L5, SKIC3, SNTB1, SNX25, TBC1D31, UBN1, USP13, ZHX1
Column: EMS174270-supplement-Table_S5.xlsx-Table_S5D-Unnamed_8
Caption: rearranged through dozens of inversions interspersed with short deletions and interchromosomal translocations (Figure 5A, **Tables S5**)

Genes (55): ADGRV1, ANXA13, ARB2A, ASAP1, BRD4, CABP7, CACNA1A, CDH13, CEP85, CMSS1, COL15A1, CSMD3, CTNNA2, DHDDS, DST, EFNA5, EPHA5, FBXL17, FHOD3, GNB4, GRHL3, KANK4, KCNMB2, LCK, LTBP1, MAD1L1, MARK2, MEF2C, MFN1, MGST2, MLLT3, MRPL13, MRPL47, MTSS1, NDRG1, NIPBL, NKAIN1, NRCAM, PDLIM3, PEX5L, PRMT3, PTPN3, QKI, RIMBP2, SLC9A5, SLC9D1, SOX6, ST3GAL1, TBL1XR1, UBN1, USP13, VEGFD, XPA, ZMAT3, ZNF639
Column: EMS174270-supplement-Table_S5.xlsx-Table_S5D-Unnamed_14
Caption: rearranged through dozens of inversions interspersed with short deletions and interchromosomal translocations (Figure 5A, **Tables S5**)

Genes (52): ANXA13, ARB2A, BRD4, CABP7, CACNA1A, CALR, CDH13, CEP85, CMSS1, COL15A1, CSMD3, CYRIB, DHDDS, EFNA5, EFR3A, EPHA5, FBXL17, FHOD3, GNB4, GRHL3, HNRNPR, KANK4, LCK, LTBP1, MAD1L1, MARK2, MEF2C, MFN1, MGST2, MLLT3, MRPL13, MRPL47, NDRG1, NIPBL, NRCAM, PDLIM3, PEX5L, PRMT3, QKI, RIMBP2, SLC9A5, SLC9D1, SMARCA4, SOX6, ST3GAL1, TBL1XR1, UBN1, USP13, VEGFD, XPA, ZMAT3, ZNF639
Column: EMS174270-supplement-Table_S5.xlsx-Table_S5D-Unnamed_15
Caption: rearranged through dozens of inversions interspersed with short deletions and interchromosomal translocations (Figure 5A, **Tables S5**)

Genes (1139): ABCA12, ABCA4, ABCA7, ABCC10, ABCC9, ABCD4, ABCG2, ABCG8, ABLIM3, ABR, ACAP1, ACE, ACOX1, ACSL5, ACTC1, ADAM10, ADAM18, ADAMTS15, ADAMTS9, ADARB2, ADCY1, ADCY7, ADD1, ADGB, ADGRA3, ADGRB3, ADGRE5, ADGRL1, ADGRL2, AEBP2, AFG1L, AFTPH, AGO2, AHNAK, AJAP1, AJM1, AKAP9, AKT1, ANAPC11, ANKDD1B, ANKEF1, ANKIB1, ANKRD11, ANKRD12, ANKRD13B, ANKRD13C, ANKS1A, ANO2, ANO4, ANO8, AOC1, AP1G1, AP2B1, AP2M1, APAF1, APOB, AQP6, ARAP2, ARC, ARFGEF1, ARHGAP21, ARHGAP4, ARHGAP5, ARHGEF11, ARHGEF28, ARHGEF40, ARMC12, ARMC9, ARSF, ASIC2, ASIC4, ASPM, ASTN2, ATF6B, ATG16L1, ATG2B, ATG7, ATL3, ATM, ATOSB, ATP1A4, ATP2A1, ATP2B1, ATP2B4, ATPAF2, ATR, ATXN10, ATXN2, ATXN2L, BARHL1, BAZ1B, BBOX1, BBS12, BCAT1, BCL9, BCL9L, BCORL1, BECN1, BEND3, BEND5, BIN1, BLTP2, BLTP3A, BMP3, BMP4, BOD1L1, BPIFC, BRAF, BSN, BTBD8, C17orf75, C1R, C1S, C1orf116, C5AR2, C6, C6orf132, CA12, CABP2, CACHD1, CACNA1E, CACNA1F, CACNA1G, CACNG1, CADPS2, CALCRL, CALU, CAMK2G, CAMSAP1, CAMSAP2, CAPN14, CARMIL3, CASD1, CASKIN2, CASP8AP2, CCAR2, CCDC141, CCDC177, CCDC186, CCDC63, CCDC88A, CCDC88B, CCHCR1, CCKAR, CCN4, CCND1, CCNG2, CCNL1, CCPG1, CCR7, CD109, CD81, CDC37, CDC37L1, CDC50B, CDCA7L, CDCP2, CDH12, CDH24, CDH6, CDK1, CDK12, CDK13, CDK18, CDK5R1, CDON, CDX2, CECR2, CEL, CELF3, CENPO, CEP112, CEP131, CEP152, CEP350, CFAP210, CFAP276, CFAP57, CFLAR, CHD1L, CHD3, CHD8, CHD9, CHRNA1, CHRNA4, CHRNG, CHST1, CIBAR1, CIMIP2A, CIP2A, CLCN1, CLDN12, CLEC16A, CLSTN2, CLTCL1, CLVS1, CMPK1, CNGA4, CNTN2, CNTN5, CNTNAP1, CNTNAP2, CNTNAP5, CNTRL, COG1, COL11A2, COL6A3, COL6A6, COMTD1, COPS7B, CORO6, COX18, CPA6, CPAMD8, CPD, CPS1, CPT2, CRACD, CRB1, CREB3L3, CRLF1, CROCC, CRTAC1, CRTC1, CRYBG2, CSMD1, CSPG4, CTH, CTNND2, CTR9, CTTNBP2, CUL2, CUL5, CUX2, CYB561, CYB5R1, CYP26A1, CYP2W1, DAAM2, DAO, DAPP1, DBN1, DBR1, DCAF6, DCHS1, DCLRE1A, DDA1, DDB1, DDX54, DENND11, DENND2A, DENND3, DEPDC1, DEPDC4, DERL2, DGCR8, DGKH, DGKI, DHX30, DHX9, DICER1, DIRAS2, DMD, DMRT1, DMRT3, DMXL1, DNA2, DNAH1, DNAH11, DNAH17, DNAH3, DNAH5, DNAH9, DNAJB8, DNAJC1, DNASE1, DNTTIP2, DOCK1, DOCK10, DOCK2, DOCK7, DOCK9, DOLK, DOP1A, DPEP2NB, DPH5, DPP6, DPYS, DPYSL5, DRC3, DRP2, DSP, DUOX1, DUT, DYNC1H1, DYNC1I2, DYNC1LI2, DYNC2H1, E2F4, EBF2, ECEL1, ECI1, ECRG4, EDARADD, EDC4, EDIL3, EGR2, EGR4, EIF3A, EIF4B, EIF4G2, EIF4G3, EIF5B, ELAVL4, ELFN1, ELFN2, EML2, EML5, EMP2, ENAH, ENPP7, EPHA10, EPHA5, EPHA6, EPHB1, EPHB2, ERGIC1, ERMAP, ESD, ETNK2, ETV5, ETV7, EVL, EXOC1, EXOC3L1, EXOC6B, EXTL3, EZH2, F9, FAABTP, FAAP100, FADD, FAM120A, FANK1, FASTKD3, FAT2, FAT3, FBF1, FBH1, FBLN1, FBN3, FBXL16, FBXL19, FBXO39, FBXW5, FDX1, FGD6, FGFR4, FHDC1, FHIP1B, FHOD3, FLNC, FNDC3B, FNDC4, FNDC7, FOXD2, FOXN1, FOXQ1, FSCN2, FSHB, FYN, FZD2, GABPB1, GABRA1, GABRA2, GALC, GALNT3, GALNT9, GAP43, GAS2L3, GATA2, GATAD2B, GBF1, GCC2, GCK, GCM1, GDF9, GFRA1, GFRA2, GJA5, GLI2, GLI3, GLIS2, GLIS3, GLYAT, GMEB1, GNB4, GNRHR, GPAM, GPC3, GPR158, GPR37L1, GRB14, GREB1L, GRHL1, GRHL3, GRIA4, GRIK3, GRIK5, GRIN2A, GRK3, GRM5, GRM7, GTF2E2, GTF3A, GTF3C1, GUCY1A2, GUCY1B1, H6PD, HACL1, HAL, HAPLN4, HBP1, HCN3, HDAC5, HEATR3, HECTD1, HECW2, HEPHL1, HERC4, HIVEP1, HLX, HMCN1, HMGXB3, HMMR, HOXA3, HPGDS, HPN, HSD17B11, HSD17B13, HSPA8, HSPA9, HTR1A, HTR4, HTT, HYDIN, IDH3A, IFI30, IFT140, IFT57, IGDCC3, IGSF8, IGSF9B, IKBKB, IKBKE, IL10RA, IL1R1, ILF2, IMPDH1, IMPG2, INA, INAFM2, INF2, INPP5J, INSC, INTU, INVS, IPO4, IPO9, IRS1, ITGA11, ITGAV, ITGB3, ITPKB, ITSN1, JMJD1C, JRK, JUP, KAT6A, KATNIP, KBTBD8, KCNA4, KCNB2, KCNE4, KCNH3, KCNH7, KCNJ3, KCNJ6, KCNMA1, KCNQ1, KCNS1, KCNS2, KCNU1, KCTD9, KDM5B, KDM7A, KEL, KHK, KIAA0319L, KIF23, KIF26B, KIF27, KIRREL3, KLHDC7A, KLHL1, KLHL2, KLK8, KMT2C, KNTC1, KRI1, KRT13, KRT18, KRT36, KRT7, KRT82, KSR2, LAMA1, LAMB4, LAMC1, LARS1, LDLRAP1, LEO1, LEPR, LGR6, LHFPL1, LIFR, LIMS2, LLGL1, LMNB1, LMO1, LONP2, LOXL2, LPAR3, LPP, LRBA, LRMDA, LRP2, LRRC7, LRRC8B, LRRC9, LRRK1, LRRN1, LRRN2, LRTM1, LRTM2, LTBP1, LYN, LYSMD2, LYST, MACF1, MACO1, MAD1L1, MAGI1, MAML2, MAN1A2, MAN2A1, MANEA, MAP1B, MAP2K1, MAP3K2, MAP3K9, MARS1, MASP2, MAST2, MATK, MBOAT2, MBTPS2, MCCC1, MCF2L, MCM3, MCM4, MCM9, MCOLN3, MCTP1, MDN1, MEIS2, MEIS3, MEST, MET, MFN2, MGA, MIB1, MIB2, MICAL3, MINDY4, MIS18A, MMEL1, MMP24, MMP3, MMS22L, MOXD1, MPDZ, MPEG1, MPST, MRC1, MRC2, MROH1, MRPL42, MRPS30, MSH3, MST1, MTMR2, MTPN, MTREX, MTSS2, MTUS2, MVK, MYBPC2, MYH7, MYO15A, MYO16, MYO18B, MYO1D, MYO1H, MYO3B, MYO5C, MYO7A, MYPN, MYSM1, N4BP1, NAB2, NAPRT, NAV3, NBEA, NCAPD2, NCF4, NCKAP1, NCOA6, NCOA7, NDC80, NDNF, NDRG4, NEGR1, NEIL2, NEIL3, NEURL1, NEUROD1, NFATC4, NHSL1, NIPBL, NKX2-5, NLGN3, NMBR, NOC2L, NOX5, NPAS1, NPAS4, NPC1L1, NPL, NPM1, NR2F1, NRDE2, NRXN3, NT5C3B, NTNG1, NTRK3, NUDCD1, NUDT18, NUMBL, NUP107, NUP153, NUP205, NUP98, NVL, NWD1, NWD2, NXPH2, OAZ3, OBI1, OGFRL1, OPHN1, OPLAH, OPN3, OR10J1, OR10S1, OR5I1, OR8D1, OSBPL10, OSBPL3, OTOG, OTOGL, OTULINL, OXNAD1, P2RY8, P4HA3, PABPC1L, PAH, PAK5, PARD3, PARD3B, PARP1, PAX2, PAX3, PCDH15, PCDH17, PCDH19, PCDH7, PCDHGA2, PCGF3, PCK1, PCNX1, PCSK2, PCSK6, PDCD6, PDE3A, PDE9A, PDGFRB, PDSS2, PDZD4, PER3, PES1, PEX5L, PFKFB2, PHB1, PHF3, PHKA2, PHKB, PHLDB1, PHLPP1, PIANP, PIGO, PIGV, PIK3CA, PIK3CG, PIK3R1, PIKFYVE, PIP5K1A, PIPOX, PITPNA, PITPNM2, PIWIL4, PKD1, PLA2G4A, PLAT, PLCL2, PLD1, PLD3, PLEC, PLEKHA6, PLEKHA7, PLEKHH1, PLK4, PLPPR4, PLPPR5, PLS3, PLVAP, PLXDC2, PLXNB2, PNPLA3, POFUT2, POLH, POLR3A, POLR3B, POMGNT1, PON2, PON3, POU6F1, PPFIBP2, PPP1R21, PPP1R27, PPP1R3A, PPP1R9A, PPP3CA, PPP6R1, PPP6R3, PRCC, PRDM16, PRDM5, PREP, PRKAA1, PRKD1, PRKD3, PRODH2, PRPF6, PRPF8, PRTG, PSD, PSMB10, PSMD2, PSME4, PSPH, PTBP2, PTGFRN, PTK7, PTPN4, PTPRB, PTPRC, PTPRD, PTPRU, PUSL1, PVALB, PXDNL, QKI, QRSL1, RAB11FIP3, RAB29, RAB34, RAC1, RAE1, RAF1, RALGAPA2, RANBP2, RAP1A, RAPGEF2, RAPGEF5, RASA2, RASAL1, RASAL3, RASEF, RASGRP1, RASGRP3, RAVER2, RBM34, RBM39, RBP3, RCCD1, RDH13, RDH14, RDX, RELL1, RERE, REV3L, RFX3, RGS11, RGS12, RHBDF2, RHPN2, RIMKLA, RIMS1, RIMS2, RINT1, RIPOR3, RNF115, RNF157, RNF207, RNF26, ROBO3, RORC, RPH3A, RPS6KA3, RPS6KA6, RPS6KL1, RREB1, RSF1, RSRC1, RTN4, RYR2, RYR3, SACK1F, SAG, SART1, SART3, SASH3, SCAF11, SCAF8, SCCPDH, SCN11A, SCN1A, SCN5A, SCNN1G, SCUBE3, SECISBP2L, SEMA3D, SEMA3G, SEMA6A, SEMA6B, SENP1, SERPIND1, SERPINH1, SETD2, SETDB1, SFMBT2, SGIP1, SGPP1, SGSM2, SH3D19, SH3RF1, SHANK2, SHMT2, SHPRH, SI, SIAH2, SIK3, SIPA1L2, SIX4, SKIC3, SKOR1, SLAIN2, SLC10A4, SLC11A1, SLC12A1, SLC12A6, SLC20A2, SLC22A23, SLC22A3, SLC22A8, SLC25A20, SLC25A44, SLC28A3, SLC30A2, SLC38A10, SLC3A2, SLC43A1, SLC44A2, SLC44A5, SLC4A1AP, SLC4A2, SLC4A3, SLC4A8, SLC5A5, SLC6A11, SLC6A17, SLC7A11, SLC7A9, SLC9A2, SLC9B1, SLCO1C1, SMAD5, SMARCA2, SMARCAL1, SMC1B, SMCHD1, SMYD4, SMYD5, SNAI1, SNPH, SNRK, SNTN, SOD2, SORBS3, SORCS2, SOX6, SP8, SPATS2, SPEG, SPEN, SPMAP1, SPMIP7, SPPL2C, SPPL3, SPRED2, SPRTN, SPTAN1, SPTB, SPTBN4, SRRM1, SRSF9, SSH1, SSH2, SSTR3, ST3GAL3, STAB1, STAG3, STARD13, STARD3, STAT4, STEAP2, STIL, STK32C, STK38L, STXBP1, STXBP6, SULF1, SUN2, SUPT6H, SUSD4, SV2A, SVEP1, SWAP70, SYNDIG1, SYNE1, SYNE2, SYNGAP1, SYNJ2, SYNRG, SYT4, TADA3, TAF1B, TAF1C, TAF5L, TAFA5, TANC1, TANC2, TARBP1, TARS2, TBC1D1, TBC1D14, TBC1D19, TBC1D5, TBP, TBR1, TBX15, TBX18, TBX20, TCF4, TCF7L1, TDRD9, TECPR1, TECTA, TELO2, TENM4, TERB1, TET2, TEX14, TFAP4, TG, THEMIS2, THNSL1, THRAP3, TIAM2, TIPE1, TIRAP, TMC8, TMEM126A, TMEM131L, TMEM132A, TMEM135, TMEM170B, TMEM233, TMEM245, TMEM35A, TMEM67, TMPRSS2, TMTC4, TNFRSF11B, TNFSF11, TNIK, TNNI2, TNNT2, TNPO1, TNRC6B, TNRC6C, TNS2, TOM1, TOM1L2, TOP1, TOPORS, TP53, TPRKB, TPST1, TRABD2A, TRAP1, TRAT1, TRDN, TREH, TRIM29, TRIM33, TRIM37, TRIM69, TRMT5, TRPC5, TRPC7, TRPV1, TRPV2, TRPV4, TSPAN6, TSPOAP1, TSR1, TSSK6, TTC22, TTC28, TTI1, TTLL4, TUBE1, TUBGCP6, UAP1, UBAC2, UBALD2, UBE2G1, UBE2T, UBE3D, UBR4, UBTF, UFL1, UGDH, UGGT1, UNC5D, UNC80, URAD, USH1G, USP15, USP34, USP45, UST, UTP18, UTRN, VAV1, VIM, VIPAS39, VIRMA, VPS13B, VPS13C, VPS26C, VPS54, VWA5B1, VWC2, VWF, WASHC3, WDFY4, WDR11, WDR12, WDR20, WDR26, WDR62, WDR64, WDR86, WDTC1, WFIKKN2, WNK2, WNK4, WNT5A, WNT6, WNT7B, WNT8A, WWC3, XIRP2, XKR4, XPC, XPNPEP1, XPO6, YARS1, YEATS2, YTHDF1, ZBTB18, ZBTB5, ZC3H12C, ZC3H14, ZFAND6, ZHX3, ZNF462, ZNF521, ZNF541, ZNF574, ZNF638, ZNF692, ZNF830, ZNF865, ZSWIM4, ZZEF1
Column: EMS174270-supplement-Table_S8.xlsx-Table_S8B-Table_S8B
Caption: used dNdScv (35) to analyse evolutionary signal among substitution and indel mutations (Figure 6C, **Table S8**)

Genes (103): AASS, ACTRT3, AGRN, AMPD3, ANKIB1, ANO5, APOB, ARHGAP32, ARID4B, ATXN10, BCORL1, BICDL2, BRD9, CACNA1A, CACNG2, CCDC124, CCND1, CDC42EP2, CDC45, CHRNG, CNNM3, CNNM4, CNTN4, CREBBP, DISP3, DNAH9, DOCK2, DOK6, DPP3, DTNA, DYM, ENTREP1, EPB42, F13B, FADS3, FPGT, FREM1, FUT8, GPR174, GRIN2C, HBP1, HMCN1, HTR4, IGF2R, INVS, ITGA1, KCNE2, KLHDC4, KLK8, LGI4, LZTR1, MAP1B, MARCHF6, MARCKS, MPDZ, MTIF2, MYCBP2, MYH10, NAP1L1, NF2, NFYC, NOL10, NPAS1, NWD2, OBI1, OTOG, PAPPA2, PCSK2, PCSK7, PDE10A, PDE6B, PIK3CA, PKD1, PPIP5K2, PROC, PTCH1, PUM1, QTMAN, RAI1, RANBP9, RBM23, RFTN1, RHBDL3, RIPOR1, SACK1D, SCD5, SCNN1B, SEC62, SH3BP4, SLC6A18, SNAP91, SOS1, SOX9, SPAG9, STXBP4, SUPT16H, SYNRG, THBS4, TK2, TMEM108, TRMT10B, TTC28, TTLL11
Column: EMS174270-supplement-Table_S8.xlsx-Table_S8C-Table_S8C
Caption: used dNdScv (35) to analyse evolutionary signal among substitution and indel mutations (Figure 6C, **Table S8**)

Genes (27): ADGRB3, CA7, CHRNA4, COL9A1, EIF3A, EPHA4, GJA1, HECTD4, ITPRIPL2, KIFBP, NLN, NOTCH2, OGDHL, OSER1, PCDH17, PIK3C3, PIK3CA, PKD1, SLC41A1, SOX3, SYT13, TARS3, THSD7B, TP53, TTC21A, USP20, ZMIZ2
Column: EMS174270-supplement-Table_S8.xlsx-Table_S8D-Table_S8D
Caption: used dNdScv (35) to analyse evolutionary signal among substitution and indel mutations (Figure 6C, **Table S8**)

Genes (34): AKAIN1, ARHGAP22, ATP6V1H, CADPS2, CDH13, CEP170, CHD9, CMYA5, CSMD3, DACH1, DGAT1, FAM227B, FGD4, GPHN, GRID2, KANK1, KCNH5, KCNJ16, MACROD2, NKAIN3, NOX4, NSMCE2, PTPRT, RBBP8, RNF213, SORCS3, TACC1, TCF25, TENM2, TMEM26, TMT1B, TTC39C, WDPCP, WDR59
Column: EMS174270-supplement-Table_S4.xlsx-Table_S4B-Unnamed_8
Caption: of insertions detected. In DFT1, however, no clear evidence of LINE-1 activity was found (**Table S4**)

Genes (27): ARHGAP22, ASPH, ATP6V1H, BSN, CADPS2, CDH12, CDH13, CEP170, CHD9, CSMD3, DACH1, DGAT1, FGD4, GPHN, KCNH5, NSMCE2, RBBP8, RNF213, SORCS3, SYT14, TACC1, TCF25, THSD7B, TMEM26, TTC39C, WDPCP, WDR59
Column: EMS174270-supplement-Table_S4.xlsx-Table_S4B-Unnamed_9
Caption: of insertions detected. In DFT1, however, no clear evidence of LINE-1 activity was found (**Table S4**)

Genes (36): ADGRA3, AKAIN1, ARHGAP22, ARHGAP42, ATP6V1H, CADPS2, CDH13, CEP170, CMYA5, CSMD3, DACH1, DGAT1, FAM227B, FGD4, GPHN, GRID2, KANK1, KCNH5, KCNJ16, MACROD2, NKAIN3, NOX4, NSMCE2, PTPRT, RAPGEF2, RBBP8, REV1, RNF213, SORCS3, TACC1, TCF25, TCN2, TENM2, TMEM26, WDPCP, WDR59
Column: EMS174270-supplement-Table_S4.xlsx-Table_S4B-Unnamed_15
Caption: of insertions detected. In DFT1, however, no clear evidence of LINE-1 activity was found (**Table S4**)

Genes (29): ADGRA3, ARHGAP22, ARHGAP42, ASPH, ATP6V1H, BSN, CADPS2, CDH12, CDH13, CEP170, CSMD3, DACH1, DGAT1, FGD4, GPHN, KCNH5, NSMCE2, RAPGEF2, RBBP8, REV1, RNF213, SORCS3, SYT14, TACC1, TCF25, THSD7B, TMEM26, WDPCP, WDR59
Column: EMS174270-supplement-Table_S4.xlsx-Table_S4B-Unnamed_16
Caption: of insertions detected. In DFT1, however, no clear evidence of LINE-1 activity was found (**Table S4**)

Genes (338): ABCD2, ABHD2, ACSBG2, ADAMTS9, ADAMTSL1, ADCY1, ADCY10, ADCY7, ADD3, AEBP2, AFG1L, AGMO, AJAP1, AKT1, ALDH5A1, ANKMY1, ANKS1B, ARCN1, AREL1, ARHGAP22, ARHGEF3, ARHGEF4, ART1, ASB2, ATRNL1, AUTS2, BABAM2, BICD1, BNC2, BPIFB3, BRINP2, CADM2, CAMKMT, CAMTA1, CAND1, CATSPERD, CBFA2T3, CCDC148, CCDC178, CCDC184, CCDC27, CCDC7, CCNJL, CDC42BPB, CDC42EP3, CDH2, CDH8, CEP20, CHL1, CHN1, CLDN12, CMTM8, CMTR1, CNST, CNTN1, CNTNAP2, COL11A1, COL14A1, COL4A1, COL5A1, COP1, CPNE4, CPS1, CPVL, CRAMP1, CSMD1, CTDSPL2, CTNND2, DCC, DENND4C, DEPTOR, DGKB, DIS3L2, DLG2, DLGAP4, DNM3, DOCK2, DOK6, DPH6, DPYSL2, DYSF, EEA1, EGFLAM, EGFR, EIF4G3, EML4, ENOX1, EPHA4, ERBB4, ERBIN, ETV5, EXT1, FADS2, FAM193B, FAM53A, FAXDC2, FBH1, FBXL18, FBXO5, FCHO2, FERMT1, FNDC3A, FOCAD, FOXN1, FTO, GABRB2, GALNT13, GALNT14, GARRE1, GAS2, GAS7, GATB, GCA, GCG, GID4, GLG1, GLIS3, GNAI2, GNG7, GPATCH8, GPC5, GRIK2, GRM5, GRM8, HCN4, HECTD4, HMCN2, HS2ST1, HS6ST3, HSF2BP, IGF2BP3, IMPACT, IPO5, IQGAP1, ISCA1, ITGA1, ITPR1, JPH3, JSRP1, KCNG1, KCNH1, KCNH7, KCNIP4, KCNMA1, KDM2A, KHDRBS2, KIF1B, KIF23, KLF12, LDB2, LEKR1, LIMCH1, LMF1, LOXHD1, LPAR3, LRFN2, LRMDA, LRPPRC, LRRTM4, MACROD2, MAGI2, MAP1S, MAP4, MAP4K5, MAPKAP1, MAPKAPK2, MARCHF1, MARK1, MBNL3, MCCC2, MCF2L, MCPH1, MCTP1, MED12L, MELK, MRPS27, MSH3, MSH4, MTHFD1L, MTUS2, MYLK4, MYO1D, NAALADL2, NALF1, NARS2, NAV1, NAV2, NAV3, NCKAP5, NCOA2, NEGR1, NETO1, NFATC1, NIBAN1, NOL4L, NPC1L1, NRXN1, NRXN3, NUDCD3, NUP160, NUP85, OGA, OGDH, OLFML2A, OPTC, OTOF, OXCT1, PALS1, PAM, PAN3, PCM1, PCOLCE2, PCSK6, PDE2A, PDZD8, PDZRN3, PELI1, PELI2, PHF21A, PIK3R1, PLEKHG1, POLN, PPA2, PPIL6, PPP2R5C, PPT1, PRKCB, PRKCH, PRKCI, PRKN, PRPSAP1, PRUNE2, PSD3, PSEN1, PTPN14, PTPRG, PTPRK, PTPRQ, PTPRR, PXDNL, RAB3GAP2, RAD51, RALGAPA2, RALGPS1, RAPGEF5, RAPH1, RASSF2, RASSF9, RBFOX1, RBFOX3, RBM28, RBMS3, REEP1, RERE, RGL1, RGS17, RSF1, RYR3, SAMD4A, SC5D, SCN10A, SERINC5, SFMBT2, SGCD, SIRPA, SLC12A6, SLC18B1, SLC1A1, SLC22A16, SLC25A19, SLC35F1, SLC44A5, SLC45A4, SLC4A7, SLC6A18, SLC7A8, SLC9C2, SMS, SMYD3, SNCAIP, SND1, SNTG1, SOHLH2, SORCS1, SOX6, SPIC, SPMIP8, SPOP, SPOUT1, SPTBN1, STARD13, STX2, SVOP, SWAP70, SYNE1, SYTL3, TACC2, TAF12, TAFA2, TBC1D14, TBC1D16, TDRD9, TENM4, TET1, THSD4, TLE4, TMEM154, TNS3, TRMT61A, TRRAP, TSACC, TSC22D1, TTC27, TTC28, TTC33, TTLL11, TTLL6, TUBGCP3, TYW2, UBAC2, UBAP1, UBTD2, UEVLD, ULK4, USP54, UTRN, VPS13A, VPS13B, VPS41, VSX2, WDR25, WWOX, WWP1, WWTR1, ZCCHC7, ZFYVE28, ZHX3, ZNF365
Column: EMS174270-supplement-Table_S4.xlsx-Table_S4C-Unnamed_8
Caption: of insertions detected. In DFT1, however, no clear evidence of LINE-1 activity was found (**Table S4**)

Genes (270): ABHD2, ACVR1, ADAMTS9, ADCY1, ADCY10, ADCY7, ADD3, AEBP2, AFG1L, AGMO, AGPAT4, AJAP1, AKT1, ALDH5A1, ANKS1B, ARCN1, AREL1, ARHGAP22, ARHGEF3, ASB2, ATRNL1, BABAM2, BICD1, BNC2, CAMKMT, CAND1, CBFA2T3, CCDC148, CCNJL, CD82, CDC42BPB, CDC42EP3, CDH12, CDH2, CHLSN, CHN1, CLDN12, CMTM8, CMTR1, CNST, CNTNAP2, COL11A1, COL14A1, COL4A1, COL5A1, COP1, CPNE4, CPS1, CPVL, CPXM2, CRAMP1, CSMD1, CTDSPL2, CTNND2, DAB1, DCC, DEPTOR, DGKB, DIS3L2, DLG2, DNM3, DOCK2, EEA1, EEF2, EGFLAM, EGFR, EIF4G3, EML4, ENOX1, EPHA4, ERBB4, ERBIN, ETV5, EXT1, FADS2, FAM53A, FAXDC2, FBH1, FBXL18, FBXO5, FCHO2, FERMT1, FNDC3A, FOCAD, FOXN1, FTO, GABRB2, GALNT13, GARRE1, GAS2, GAS7, GATB, GCA, GCG, GLIS3, GNAI2, GPATCH8, GRIK2, GRM5, GRM8, HCN4, HECTD4, HMCN2, HSF2BP, IGF2BP3, IMPACT, ITGA1, JPH3, KCNG1, KCNH7, KCNIP4, KCNMA1, KHDRBS2, KIF1B, KIF23, KLF12, LARP1B, LDB2, LMF1, LPAR3, LRFN2, LRPPRC, LYN, MAGI2, MAPKAP1, MAPKAPK2, MARCHF1, MBNL3, MBOAT2, MCF2L, MCTP1, MELK, MRPS27, MSH3, MSH4, MTHFD1L, MTUS2, MYLK4, MYO1D, MYO3A, NAALADL2, NALF1, NARS2, NCKAP5, NCOA2, NEGR1, NEK10, NETO1, NEURL1B, NFATC1, NIBAN1, NOL4L, NPC1L1, NRXN1, NRXN3, NUDCD3, NUP160, NUP85, OGDH, OLFML2A, OPTC, OTOF, PALS1, PAN3, PCM1, PCOLCE2, PCSK6, PDZD8, PDZRN3, PELI1, PELI2, PHAF1, PHF21A, PHYH, PIK3R1, PKMYT1, PLEKHG1, POU6F2, PPA2, PPIL6, PPP2R5C, PPP3CB, PPT1, PRKCI, PRPSAP1, PSEN1, PTPN14, PTPRB, PTPRG, PTPRK, PTPRQ, PXDNL, RAB3GAP2, RALGAPA2, RALGPS1, RAPGEF5, RASSF2, RASSF9, RBFOX1, RBFOX3, RBM28, RBMS3, RERE, RGL1, RGS17, RNF32, RSF1, RYR3, SAMD4A, SCN10A, SENP1, SFMBT2, SIAH3, SLC12A6, SLC18B1, SLC1A1, SLC22A16, SLC25A19, SLC35F1, SLC35F4, SLC44A5, SLC45A4, SLC6A18, SLC7A8, SLC9C2, SMOX, SMS, SNCAIP, SND1, SNTG1, SORCS1, SOX6, SPIC, SPMIP8, SPOP, SPOUT1, SPTBN1, STARD13, STX2, SVOP, SWAP70, SYNE1, TAF12, TBC1D14, TBC1D16, TDRD9, TENM4, TLE4, TNS3, TRMT61A, TSACC, TTC27, TTC28, TTLL11, TTLL6, TUBGCP3, UBAC2, UBTD2, ULK4, UTRN, VPS13A, VPS13B, VPS41, VSX2, WWP1, WWTR1, ZCCHC7, ZFYVE28, ZHX3, ZNF770
Column: EMS174270-supplement-Table_S4.xlsx-Table_S4C-Unnamed_9
Caption: of insertions detected. In DFT1, however, no clear evidence of LINE-1 activity was found (**Table S4**)

Genes (345): ABCD2, ABHD2, ACSBG2, ADAMTS9, ADAMTSL1, ADCY1, ADCY10, ADCY7, ADD3, AEBP2, AFG1L, AGMO, AJAP1, AKT1, ALDH5A1, ANKMY1, ANKS1B, APOO, ARCN1, AREL1, ARHGAP22, ARHGEF3, ARHGEF4, ART1, ASB2, ATRNL1, AUTS2, BABAM2, BICD1, BNC2, BPIFB3, BRINP2, CADM2, CAMKMT, CAMTA1, CAND1, CATSPERD, CBFA2T3, CCDC148, CCDC178, CCDC184, CCDC27, CCDC7, CCNJL, CDC42BPB, CDC42EP3, CDH2, CDH8, CEP20, CHL1, CHN1, CLDN12, CMTM8, CMTR1, CNST, CNTN1, CNTNAP2, COL11A1, COL14A1, COL4A1, COL5A1, COP1, CPNE4, CPS1, CPVL, CRAMP1, CROCC2, CSMD1, CTDSPL2, DACH2, DCC, DENND4C, DEPTOR, DGKB, DIS3L2, DLG2, DLGAP4, DNM3, DOCK2, DOK6, DPH6, DPYSL2, DYSF, EEA1, EGFLAM, EGFR, EIF4G3, EML4, ENOX1, EPHA4, ERBB4, ERBIN, ETV5, EXT1, FADS2, FAM193B, FAM53A, FAXDC2, FBH1, FBXL18, FBXO5, FCHO2, FERMT1, FNDC3A, FOCAD, FOXN1, FTO, GABRB2, GALNT13, GALNT14, GARRE1, GAS2, GAS7, GATB, GCA, GCG, GID4, GLG1, GLIS3, GNAI2, GNG7, GPATCH8, GPC5, GRIK2, GRM5, GRM8, HCN4, HECTD4, HMCN2, HS2ST1, HSF2BP, IGF2BP3, IMPACT, IPO5, IQGAP1, ISCA1, ITGA1, ITPR1, JPH3, JSRP1, KCNG1, KCNH1, KCNH7, KCNH8, KCNIP4, KCNMA1, KDM2A, KHDRBS2, KIF1B, KIF23, KLF12, LDB2, LEKR1, LIMCH1, LMF1, LOXHD1, LPAR3, LRFN2, LRMDA, LRPPRC, LRRTM4, MACROD2, MAGI2, MAP1S, MAP4, MAP4K5, MAPKAP1, MAPKAPK2, MARCHF1, MARK1, MBNL3, MCCC2, MCF2L, MCPH1, MCTP1, MELK, METTL25, MIPOL1, MRPS27, MSH3, MSH4, MTHFD1L, MTUS2, MYLK4, MYO1D, NAALADL2, NALF1, NARS2, NAV1, NAV2, NAV3, NCKAP5, NCOA2, NDST4, NEGR1, NETO1, NFATC1, NIBAN1, NOL4L, NPC1L1, NRXN1, NRXN3, NTNG2, NUDCD3, NUP85, NYAP2, OGA, OGDH, OLFML2A, OPTC, OXCT1, PALS1, PAM, PAN3, PAPPA2, PCM1, PCOLCE2, PCSK6, PDE2A, PDZD8, PDZRN3, PELI1, PELI2, PHF14, PHF21A, PIK3R1, PLEKHG1, POLN, PPA2, PPIL6, PPP2R5C, PPT1, PRKCH, PRKCI, PRKN, PRPSAP1, PRUNE2, PSD3, PSEN1, PTPN14, PTPRG, PTPRK, PTPRR, PTPRZ1, PXDNL, RAB3GAP2, RAD51, RALGAPA2, RAPGEF5, RAPH1, RASSF2, RASSF9, RBFOX1, RBFOX3, RBM28, RBMS3, REEP1, RERE, RGL1, RGS17, RNF149, RSF1, RYR3, SAMD4A, SC5D, SCN10A, SERINC5, SFMBT2, SGCD, SGCZ, SIRPA, SLC12A6, SLC18B1, SLC1A1, SLC22A16, SLC25A19, SLC35F1, SLC44A5, SLC45A4, SLC4A7, SLC6A18, SLC7A8, SLC9C2, SMOC2, SMS, SMYD3, SNCAIP, SND1, SNTG1, SOHLH2, SORCS1, SOX6, SPIC, SPMIP8, SPOP, SPOUT1, SPTBN1, STARD13, STX2, SVOP, SWAP70, SYNE1, SYTL3, TACC2, TAF12, TAFA2, TBC1D14, TBC1D16, TBL1XR1, TDRD9, TET1, THSD4, TLE4, TMEM154, TNS3, TPK1, TRMT61A, TSACC, TSC22D1, TTC27, TTC28, TTC33, TTLL11, TTLL6, TUBGCP3, TYW2, UBAC2, UBAP1, UBE2K, UBTD2, UEVLD, ULK4, USP54, UTRN, VPS13A, VPS41, VSX2, WDR25, WWOX, WWP1, WWTR1, ZCCHC7, ZFYVE28, ZHX3, ZNF365
Column: EMS174270-supplement-Table_S4.xlsx-Table_S4C-Unnamed_15
Caption: of insertions detected. In DFT1, however, no clear evidence of LINE-1 activity was found (**Table S4**)

Paper: PMC7614631 (part 2 of 3)
